Source: Rummagene, which extracts columns of genes from supplementary tables. Genes are given as human symbols even where the study used another organism, and not in the table's order.

Genes (21): F3, ENPP3, F8, C6, F7, NDUFA2, CD80, C4A, F5, C2, ATP5PF, F10, F9, C3, F11, PLEKHM1, C7, C5, C9, F2, C12orf57
Column: mmc1.xlsx-sample_metadata-well

Paper: PMC11176822
